Paper: PMC13140515
Gene lists read by software from the paper's tables and supplementary files (Rummagene). Names were converted to human gene symbols, whatever the organism studied; row order is not kept.

Column: JEV2-15-e70263-s004.xlsx-Fig__7E-Unnamed_3
Genes (739): AARS1 ABCA12 ABCC1 ABCE1 ABI1 ACACA ACLY ACTB ACTL6A ACTN1 ACTN4 ACTR2 ACTR3 ADAM10 ADAM17 ADAM9 ADGRG6 AGRN AHCY AHNAK AIMP1 AIMP2 AKR1A1 AKT1 ALDH16A1 ALDOA ALDOC ANKFY1 ANXA11 ANXA3 ANXA4 ANXA5 ANXA6 ANXA7 AP1G1 AP1M2 AP1S1 AP2A1 AP2A2 AP2B1 AP2M1 AP2S1 APEH APLP2 APP APRT ARCN1 ARF5 ARF6 ARL6IP5 ARPC1B ARPC2 ARPC3 ARRDC1 ASS1 ATIC ATL3 ATP1A1 ATP1B1 ATP1B3 ATP2B1 ATP2B4 ATP6V0D1 ATP6V1A ATP9A ATRN BAIAP2 BASP1 BCAM BCAP31 BIRC6 BLVRB BROX BSG BUB3 CA12 CACYBP CAD CAND1 CAP1 CAP2 CAPN1 CAPN7 CAPZA1 CAPZB CASK CASKIN2 CBR1 CBS CBX3 CCAR2 CCT2 CCT3 CCT4 CCT5 CCT6A CCT7 CCT8 CD109 CD151 CD276 CD2AP CD44 CD47 CD55 CD59 CD63 CD81 CD9 CDC37 CDC42BPB CDC50B CDH1 CELSR2 CEMIP2 CFL1 CGN CHMP1A CHMP1B CHMP2A CHMP6 CHP1 CIB1 CIT CLDN3 CLDND1 CLIC1 CLIP1 CLSTN1 CLTC CLU CLUH CMBL CNDP2 CNNM4 CNOT1 CNP COG4 COG5 COL12A1 COL18A1 COPA COPB1 COPB2 COPG1 COPS4 COPS7A CORO1B CORO1C CPNE1 CPNE3 CPSF1 CRABP2 CSE1L CTNNA1 CTNNB1 CTNND1 CTSD CUL3 CYFIP1 CYFIP2 DAAM1 DAG1 DARS1 DBN1 DCTN2 DDB1 DDR1 DDX17 DDX5 DDX6 DERA DHX15 DHX9 DIP2A DIP2B DIP2C DLG1 DLG3 DNAJA1 DNAJA2 DNAJC5 DNM2 DNPEP DOP1B DPP3 DSC1 DSG1 DSG2 DSP DYNC1H1 DYNC1I2 DYNC1LI1 EEA1 EEF1A2 EEF1D EEF1G EEF2 EFTUD2 EHD1 EHD4 EIF2S1 EIF3A EIF3B EIF3D EIF3E EIF3F EIF3I EIF3L EIF3M EIF4A3 ENO1 EPB41L1 EPB41L2 EPB41L5 EPCAM EPHB3 EPHB4 EPHX1 EPPK1 EPRS1 EPS8 ERBB2 ESD EXOC2 EXOC4 EZR F11R FAM234A FARP1 FARP2 FAS FASN FBP1 FKBP15 FKBP4 FLNA FLNB FLOT1 FLOT2 FN1 FRAS1 FREM2 FTH1 G6PD GALK1 GANAB GAPDH GART GCA GCC2 GCN1 GDI1 GDI2 GFPT1 GFRA1 GLG1 GMDS GMPS GNA13 GNAI2 GNAI3 GNAS GNB1 GNB2 GOLGA3 GOLGA4 GOLGB1 GPC1 GPI GPRC5A GPRC5C GPS1 GRB2 GRIPAP1 GSN GSR GTF2I GYG1 GYS1 H4C1 HDAC1 HECTD3 HMCN1 HMGCS1 HNRNPA3 HNRNPF HNRNPK HNRNPM HNRNPU HNRNPUL1 HSP90AA1 HSP90AB1 HSP90B1 HSPA4 HSPA5 HSPA8 HSPB1 HSPD1 HSPG2 HSPH1 HUWE1 HYOU1 IARS1 ICAM1 IDH1 IGF1R IGF2R IGSF3 IGSF8 ILF2 ILF3 IPO7 IQGAP1 ISOC1 IST1 ITCH ITGA2 ITGA3 ITGA5 ITGA6 ITGAV ITGB1 ITGB4 ITGB5 JUP KARS1 KIF23 KIF5B KLC1 KPNB1 KTN1 KYNU LAMA5 LAMB1 LAMB2 LAMC1 LARS1 LDHA LGALS3 LGALS3BP LIN7A LIN7C LLGL2 LMNA LMNB1 LRP1 LSR LSS LTBP1 LXN LYPD3 M6PR MAP4K4 MARCKS MARK2 MCM2 MCM3 MCM4 MCM6 MCM7 MDH1 MELTF MFGE8 MITD1 MON2 MPP7 MRE11 MSH2 MSH6 MTA2 MTA3 MTHFD1 MUC1 MUC5B MVB12A MYADM MYH10 MYH14 MYH9 MYL6 MYO18A MYO1B MYO1C MYO1D MYO6 MYOF NAGK NANS NAPA NASP NCAM2 NCBP1 NCKAP1 NCSTN NDRG1 NECTIN2 NEDD4L NEO1 NHERF1 NHERF2 NIBAN2 NOTCH2 NOTCH3 NPEPPS NPM1 NPNT NQO1 NRAS NRCAM NSF NSUN2 NUDT5 NUMA1 OCLN OLA1 OTUB1 P4HB PA2G4 PACSIN3 PAFAH1B1 PAICS PCBP1 PCDH10 PCNA PDCD6 PDCD6IP PEBP1 PEF1 PFAS PFKL PFKM PFKP PFN1 PFN2 PGAM1 PGD PGK1 PHGDH PHKB PI4KA PIP4K2A PKM PKP3 PLCB3 PLEC PLSCR1 PLXNB2 PODXL POR PPFIA1 PPIA PPP1CA PPP1CB PPP2R1A PPP2R2A PRDX1 PRDX2 PRDX4 PRDX6 PRKAA1 PRKDC PRMT1 PRMT5 PROM2 PRPF19 PRPF6 PRPF8 PRSS8 PSMA1 PSMA2 PSMA3 PSMA4 PSMA5 PSMA6 PSMA7 PSMB1 PSMB2 PSMB3 PSMB4 PSMB5 PSMB6 PSMB7 PSMC1 PSMC2 PSMC3 PSMC4 PSMC5 PSMC6 PSMD1 PSMD11 PSMD12 PSMD13 PSMD14 PSMD2 PSMD3 PSMD5 PSMD6 PSMD7 PSMD8 PSME1 PSME2 PSME3 PTGFRN PTK7 PTP4A1 PTPRF PTPRG PTPRJ PTPRK PTPRS PTTG1IP PXDN PYCR3 QSOX1 RAB10 RAB13 RAB14 RAB1A RAB21 RAB22A RAB25 RAB2A RAB35 RAB3D RAB5A RAB5B RAB5C RAB7A RAB8A RACGAP1 RACK1 RAD21 RAD50 RALA RALB RAN RAP1A RAP1B RAP2B RARS1 RCC2 RDX REEP5 RFTN1 RHOB RHOF RHOG RIC8A ROCK1 ROCK2 ROR2 RP2 RPL10A RPL11 RPL12 RPL5 RPL7A RPL9 RPS11 RPS16 RPS18 RPS20 RPS25 RPS3 RPS3A RPS4X RPS8 RPS9 RPSA RRAS RRAS2 RRBP1 RRM1 RTCB RTN3 RTN4 RUVBL1 RUVBL2 S100A16 SCARB1 SCRIB SDC4 SDCBP SDK1 SEC13 SEC22B SEC24C SEC31A SELENBP1 SEMA3C SERINC5 SERPINB6 SERPINH1 SEZ6L2 SF3A1 SF3B1 SF3B3 SFN SFPQ SIN3A SLC12A2 SLC12A7 SLC16A1 SLC16A3 SLC1A4 SLC1A5 SLC26A2 SLC29A1 SLC29A2 SLC2A1 SLC38A1 SLC38A2 SLC39A10 SLC3A2 SLC44A1 SLC44A2 SLC5A6 SLC6A14 SLC7A2 SLC7A5 SLIT2 SLK SMARCA5 SMC1A SMC2 SMC3 SMC4 SMPDL3B SNAP23 SND1 SNRNP200 SNTB2 SNX2 SNX27 SORL1 SPTAN1 SPTBN1 SPTBN2 SRC SRI ST14 STAM2 STARD10 STIP1 STOM STON2 STUB1 STX3 STX4 STXBP2 STXBP3 SUPT16H SYT1 TACSTD2 TAGLN2 TALDO1 TAOK3 TARS1 TCP1 TENM3 TFRC TGFB1 THBS1 TKT TLN1 TMC7 TMED10 TMEM132A TOM1L1 TP53BP1 TPBG TPD52L2 TPI1 TPM3 TPM4 TPP2 TPR TRIM25 TRIM28 TRIM33 TRPM4 TSG101 TSN TSPAN14 TSPAN15 TSPAN6 TTYH3 TUBB TXN UBA1 UBR4 UBR5 UGDH UGP2 UPF1 USO1 USP5 USP7 USP9X UTRN VANGL1 VAPA VAPB VARS1 VASN VASP VAT1 VCL VCP VPS25 VPS26A VPS28 VPS35 VPS36 VPS37B VPS37C VPS37D VPS45 VPS4A VTA1 WASF2 WDR1 WDR77 WDR82 WWP2 XPO1 XPO7 XRCC5 XRCC6 YARS1 YES1 YWHAB YWHAE YWHAG YWHAH YWHAQ YWHAZ ZDHHC5
